Paper: PMC13593771
Gene lists read by software from the paper's tables and supplementary files (Rummagene). Names were converted to human gene symbols, whatever the organism studied; row order is not kept.

Column: v1.xml-Table_1-Gene; v1.xml-Table_1-Ensembl_ID
Genes (13): ADIPOQ, CD36, CEBPA, CIDEC, DGAT2, FABP3, FABP4, FABP5, LIPE, LPL, PLIN1, PLIN2, PLIN4

Column: 204_2026_4445_MOESM1_ESM.docx-0-Supplemental_Table_1_Primer_sequences_for_adipogenic_and_BAT_marker_related_qPCR
Genes (7): ADIPOQ, FABP4, LEP, LPL, PLIN1, TRPV1, UCP1

Column: 204_2026_4445_MOESM1_ESM.docx-2-Supplemental_Table_3_Primer_sequences_for_lipid_biogenesis_triglyceride_synthesis_and_Kennedy_pathway_related_qPCR
Genes (18): ACSL3, AGPAT3, AGPAT4, CHPT1, DGAT1, DGAT2, GPAT3, LPCAT1, LPCAT3, LPCAT4, LPIN1, LPIN2, LPIN3, MLXIPL, PLIN2, PLIN4, SREBF1, SREBF2
